Source: Rummagene, which extracts columns of genes from supplementary tables. Genes are given as human symbols even where the study used another organism, and not in the table's order.

Genes (6): CYP2C19 CYP1A2 CYP2C8 CYP3A4 CYP2C9 CYP2D6
Column: CTS-11-477.nxml--CYP
Caption: AUC and Cmax for 1,7‐dimethylxanthine decreased by ∼25% and 20%, respectively, after coadministration of BFE122**4**  GMR and 90% CI between period I (probe drug only) and period II (probe drug + BFE 1224) for AUC and Cmax of intact and metabolites of probe drugsTransporterCYP1A2CYP2C9CYP2C19CYP2D6CYP3ACYP2C8P‐gpBCRP/OATP1B1, 1B3

Paper: PMC6132366
